Paper: PMC8702378
Source: Rummagene, which extracts columns of genes from supplementary tables. Genes are given as human symbols even where the study used another organism, and not in the table's order.

Column: mmc1.docx-0-Region
Genes (8): C2, C3, C4A, C5, C6, C7, PSMD1, RPS5
